Paper: PMC12439068
Source: Rummagene, which extracts columns of genes from supplementary tables. Genes are given as human symbols even where the study used another organism, and not in the table's order.

Column: FSB2-39-e71051.nxml-TABLE_1-Primer
Genes (11): ACAT2, CYP51A1, DHCR24, DHCR7, FDFT1, HMGCR, HSD17B7, NONO, NSDHL, SREBF1, SREBF2
